Gene lists read by software from the paper's tables and supplementary files (Rummagene). Names were converted to human gene symbols, whatever the organism studied; row order is not kept.

Genes (2462): AAK1, ABAT, ABCA12, ABCA13, ABCB1, ABCB4, ABCB7, ABCC11, ABCC6, ABCC9, ABCD2, ABHD18, ABHD4, ABHD6, ABI3BP, ABLIM2, ABLIM3, ABR, ABTB3, ACACB, ACAD11, ACBD3, ACBD6, ACER1, ACOT7, ACOX1, ACOXL, ACP6, ACRV1, ACSL6, ACSM1, ACTG2, ACTN1, ACTN2, ACTR6, ACVR1C, ADAD1, ADAM12, ADAM19, ADAM22, ADAM28, ADAM32, ADAM7, ADAM9, ADAMTS12, ADAMTS14, ADAMTS16, ADAMTS17, ADAMTS19, ADAMTS2, ADAMTS6, ADAMTSL1, ADARB1, ADARB2, ADCY1, ADCY10, ADCY2, ADCY8, ADD2, ADGB, ADGRB3, ADGRF3, ADGRG2, ADGRG3, ADGRG7, ADGRL2, ADGRL3, ADGRL4, ADGRV1, ADH7, ADIPOR2, ADK, ADORA3, ADPRHL1, ADRA1A, ADRA1B, AFF3, AGAP1, AGBL1, AGBL3, AGBL4, AGMO, AGO3, AGPAT3, AGPAT4, AGPS, AGXT2, AHCYL2, AHRR, AIDA, AIG1, AK4, AK5, AK7, AK9, AKAIN1, AKAP13, AKAP6, AKAP9, AKR1B10, AKR1B15, AKR1C2, AKT3, ALCAM, ALDOA, ALK, ALMS1, ALOX12B, ALPK2, AMMECR1, AMPD1, AMPH, ANGPT1, ANK1, ANKAR, ANKDD1A, ANKFN1, ANKFY1, ANKRD11, ANKRD17, ANKRD24, ANKRD26, ANKRD30A, ANKRD30B, ANKRD44, ANKRD66, ANKS1A, ANKS1B, ANLN, ANO3, ANO4, ANO6, ANO7, ANP32B, AOAH, AOC1, AOPEP, AP3B2, AP3S2, APBA2, APC2, APOBEC3B, APOO, ARAP2, ARB2A, AREG, AREL1, ARF4, ARHGAP10, ARHGAP15, ARHGAP20, ARHGAP21, ARHGAP22, ARHGAP24, ARHGAP25, ARHGAP29, ARHGAP42, ARHGAP5, ARHGEF10, ARHGEF28, ARHGEF37, ARHGEF38, ARHGEF9, ARID2, ARID5B, ARIH2, ARL15, ARMC7, ARMC8, ARMH1, ARNT2, ARRDC3, ARSB, ART1, ART3, ARV1, ASAH2B, ASB5, ASB8, ASCC1, ASCC2, ASH1L, ASIC2, ASPH, ASS1, ASTN1, ASTN2, ASXL2, ASXL3, ATAD2, ATF2, ATF3, ATG10, ATG2B, ATG7, ATM, ATOX1, ATP10B, ATP13A4, ATP2B2, ATP2B3, ATP2B4, ATP2C1, ATP5MC2, ATP6V0E1, ATP6V1B1, ATP6V1E1, ATP8A2, ATP9B, ATPAF1, ATRNL1, ATXN1, ATXN10, ATXN2, ATXN3, AUTS2, AVL9, AXIN1, B3GAT2, B3GLCT, B3GNT2, B4GALT6, BACH2, BANK1, BARD1, BASP1, BATF, BAZ2B, BBS9, BBX, BCAR3, BCAS3, BCAS4, BCHE, BCKDHB, BCL2, BCL2L1, BCL9L, BCO1, BCOR, BCR, BEND2, BFSP1, BICD1, BICDL1, BLOC1S5, BLTP3A, BLTP3B, BMAL1, BMAL2, BMERB1, BMP7, BMPR1A, BMPR2, BNC2, BRAP, BRCA2, BRD3, BRINP3, BRMS1L, BRWD1, BRWD3, BSN, BTBD1, BTBD9, BTNL3, BTNL8, BTRC, BUB3, C10orf67, C10orf71, C10orf88, C10orf90, C12orf42, C12orf56, C14orf39, C16orf46, C18orf63, C1D, C1orf105, C1orf141, C4orf50, C4orf51, C6orf89, C7, C8A, C8orf34, C9orf43, C9orf85, CA10, CA5A, CA8, CABCOCO1, CABIN1, CACNA1B, CACNA1C, CACNA1E, CACNA1F, CACNA1H, CACNA2D1, CACNA2D3, CACNB2, CACNB4, CADM1, CADM2, CADM3, CADPS, CADPS2, CALCR, CALN1, CAMK1D, CAMK2B, CAMK2G, CAMK4, CAMKMT, CAMTA1, CAPN5, CAPRIN1, CAPSL, CARD10, CARM1, CASD1, CASP5, CASR, CAST, CATSPERB, CATSPERG, CBFA2T3, CBLB, CBX6, CC2D2B, CCBE1, CCDC102B, CCDC13, CCDC134, CCDC141, CCDC148, CCDC15, CCDC152, CCDC158, CCDC171, CCDC175, CCDC178, CCDC181, CCDC186, CCDC191, CCDC198, CCDC3, CCDC39, CCDC57, CCDC60, CCDC63, CCDC68, CCDC73, CCDC77, CCDC85A, CCDC91, CCDC97, CCNB3, CCND1, CCND2, CCNT2, CCR3, CCR7, CCSER1, CCSER2, CD274, CD2AP, CD300A, CD36, CD96, CDC42BPA, CDCA2, CDCP1, CDH12, CDH13, CDH18, CDH19, CDH23, CDH4, CDH6, CDK12, CDK14, CDK5RAP1, CDKAL1, CDKL1, CDKL5, CDR2, CDYL, CDYL2, CELA2A, CELF2, CELSR1, CEMIP, CENPE, CENPF, CENPI, CENPP, CEP112, CEP135, CEP15, CEP164, CEP170B, CEP72, CEP85, CERS3, CFAP20DC, CFAP299, CFAP418, CFAP43, CFAP47, CFAP57, CFAP61, CFAP70, CFDP1, CFHR4, CFLAR, CFTR, CGN, CGNL1, CHCHD3, CHIC1, CHIC2, CHKA, CHL1, CHMP3, CHN2, CHODL, CHP1, CHRM3, CHRNA7, CHST15, CHSY1, CHSY3, CIB4, CILP2, CIMIP7, CIZ1, CLCA4, CLCN5, CLEC12A, CLEC9A, CLIC2, CLIC4, CLK2, CLMN, CLMP, CLSTN2, CLTCL1, CLVS2, CLYBL, CMIP, CMKLR2, CMYA5, CNBD1, CNGB3, CNKSR2, CNOT1, CNOT6L, CNR2, CNTN1, CNTN3, CNTN4, CNTN5, CNTNAP2, CNTNAP3, CNTNAP3B, CNTNAP4, CNTNAP5, CNTRL, COA1, COBL, COG4, COG5, COG6, COL14A1, COL15A1, COL19A1, COL21A1, COL22A1, COL23A1, COL24A1, COL25A1, COL27A1, COL4A1, COL4A2, COL5A2, COL6A6, COL9A1, COLEC12, COLGALT2, CORIN, CORO2A, COX10, COX7A2, COX7B2, CPB1, CPE, CPEB3, CPED1, CPLANE1, CPN2, CPNE2, CPNE4, CPNE8, CPQ, CPSF2, CPXM2, CR1L, CRACDL, CRACR2A, CRADD, CRCP, CREBRF, CRHR1, CRIM1, CRIP2, CRK, CRPPA, CRX, CRYGN, CSF1R, CSF2RA, CSGALNACT1, CSMD1, CSMD2, CSMD3, CSNK1D, CSNK2A2, CSRNP3, CTBP2, CTDSP2, CTNNA1, CTNNA2, CTNNA3, CTNNBL1, CTNND2, CTPS2, CTSS, CUBN, CUX1, CWC27, CWF19L1, CWH43, CYFIP1, CYLD, CYP2C19, CYP39A1, CYP4F22, CYP4F3, CYP4X1, CYP4Z1, CYP7B1, CYTH1, CYTH3, DAAM1, DAB1, DAB2IP, DACH2, DAPK1, DAPP1, DAW1, DBNL, DCAF4, DCAF6, DCAF8, DCAKD, DCBLD2, DCC, DCDC1, DCDC2, DCHS2, DCLK1, DCLK2, DCP1A, DCPH1, DCT, DDX10, DDX19A, DDX4, DDX60, DDX60L, DEFB118, DENND1A, DENND1B, DENND2A, DENND2C, DENND6A, DESI1, DEUP1, DFFB, DGKB, DHFR, DHRS3, DHX57, DIAPH2, DIAPH3, DIO2, DIP2C, DIRAS2, DIXDC1, DKC1, DLEU7, DLG1, DLG2, DLGAP1, DLGAP2, DLGAP4, DLGAP5, DMBT1, DMD, DMRT1, DMXL1, DMXL2, DNAAF5, DNAAF6, DNAH12, DNAH14, DNAH2, DNAH3, DNAH6, DNAH8, DNAJC10, DNAJC6, DNAJC7, DNASE1L1, DNER, DNM2, DNM3, DNMT3A, DNMT3L, DOCK1, DOCK10, DOCK11, DOCK2, DOCK3, DOCK4, DOCK5, DOCK7, DOCK8, DOCK9, DOK5, DOK6, DOP1A, DPCD, DPF2, DPF3, DPP10, DPP6, DPPA2, DPY19L2, DPYD, DPYS, DPYSL2, DPYSL3, DRC7, DRC8, DSC1, DSCAM, DSCAML1, DSE, DSPP, DTD1, DUSP12, DYDC2, DYM, DYNC1I1, DYNC1LI2, DYTN, DZIP3, E2F3, EBF1, EBF3, EDA, EEA1, EEF1AKMT1, EEFSEC, EEIG2, EFCAB3, EFCAB6, EFHC1, EFR3B, EGFLAM, EGLN1, EHBP1, EHD4, EHMT1, EIF2D, EIF2S3, EIF3H, EIF4G3, EIPR1, ELAPOR2, ELAVL3, ELF1, ELF2, ELF3, ELK3, ELL, ELMO1, ELMOD2, ELP3, EMC8, EMCN, EML2, EML5, EML6, EMSY, EN1, ENKUR, ENOX1, ENSA, ENTPD1, ENTPD6, ENTREP2, EP400, EPB41, EPCIP, EPG5, EPHA5, EPHA6, EPHB1, EPHX2, EPHX4, EPM2A, EPN2, EPS8, ERAP1, ERBB4, ERBIN, ERC1, ERC2, ERCC6, ERG, ERGIC1, ERI1, ESPN, ESPNL, ESR1, ESR2, ESRRG, ETFA, ETNK2, ETV6, EXO1, EXOC4, EXOSC10, EXPH5, EYA4, EYS, F13A1, F5, F8, FAF1, FAM107B, FAM114A1, FAM114A2, FAM120B, FAM120C, FAM135B, FAM13A, FAM151B, FAM168B, FAM171A2, FAM184A, FAM216A, FAM220A, FAM227B, FAM3A, FANCA, FANCC, FANK1, FAP, FAR2, FARP2, FAT1, FAT3, FBN2, FBXL17, FBXL2, FBXL7, FBXO17, FBXO25, FBXO3, FBXW11, FBXW7, FCGBP, FCHO2, FCRL3, FER, FERMT1, FEZ1, FGB, FGD4, FGF10, FGF12, FGF13, FGF14, FGF7, FGGY, FHAD1, FHIT, FHOD3, FILIP1, FIP1L1, FKTN, FLNA, FLRT2, FLT1, FLT3, FLYWCH2, FMN1, FMO4, FMO5, FMR1, FNDC3A, FNDC3B, FNIP2, FOCAD, FOXK1, FOXN2, FOXN3, FOXP2, FREM2, FRMD3, FRMD4A, FRMD4B, FRMD6, FRMPD4, FRY, FSCN3, FSIP2, FSTL5, FTCD, FUT6, FUT8, FXR2, FXYD6, FYB1, FYTTD1, FZR1, GABBR2, GABRA2, GABRA3, GABRA5, GABRB1, GABRB2, GABRG3, GABRR1, GAL3ST2, GALK2, GALNT10, GALNT13, GALNT14, GALNT16, GALNT18, GALNT9, GALNTL6, GAPVD1, GAREM2, GARNL3, GASK1B, GATB, GBE1, GBP1, GBP7, GCGR, GCK, GDA, GDPD1, GFRA1, GHR, GID4, GIPC2, GJC3, GLMN, GLRA1, GLRA2, GLRB, GLT1D1, GMDS, GMFG, GMPR, GNAL, GNAQ, GNG12, GNG4, GNG7, GNLY, GOLGA3, GOLGA4, GOLGA8H, GOLPH3, GON4L, GPALPP1, GPC5, GPC6, GPD2, GPHN, GPKOW, GPM6A, GPM6B, GPR137C, GPR139, GPR149, GPR156, GPR158, GPR161, GPR179, GPR4, GPRC6A, GPRIN3, GPT2, GRAMD1B, GRAMD1C, GRIA1, GRIA2, GRIA3, GRIA4, GRID1, GRID2, GRIK1, GRIK2, GRIK4, GRIK5, GRIN1, GRIN2A, GRIN3A, GRIPAP1, GRM1, GRM5, GRM7, GRM8, GRTP1, GRXCR1, GSDMB, GSG1L, GSPT1, GSR, GSTCD, GSTM2, GTF2F2, GTF2H1, GTF2H3, GUCY1A1, GUCY1A2, GULP1, GXYLT1, GXYLT2, GYG1, HACD2, HACE1, HADH, HAVCR2, HBG2, HCN1, HCRTR2, HDAC4, HDAC9, HDGFL2, HECW1, HECW2, HEG1, HELQ, HELZ, HEPHL1, HERC4, HFM1, HHAT, HHATL, HHIPL1, HHLA1, HIPK4, HIRA, HIVEP1, HIVEP2, HIVEP3, HLCS, HMCN1, HMG20A, HMGB1, HNRNPC, HOOK3, HP1BP3, HPSE, HPSE2, HRH1, HS3ST1, HS3ST4, HS3ST5, HS6ST2, HS6ST3, HSD17B11, HSD17B2, HSD17B3, HSPH1, HTR2C, HTRA3, HUNK, HYDIN, IARS2, ICA1, ICA1L, IDH3A, IFFO1, IFIH1, IFT81, IGF2BP3, IGSF1, IGSF11, IGSF21, IGSF8, IGSF9B, IL15, IL18, IL18R1, IL18RAP, IL1RAP, IL1RAPL1, IL1RAPL2, IL31RA, IL7, IMMP1L, IMMP2L, INHBC, INO80, INO80C, INPP4B, INPP5A, INSC, INSR, INTS6, INTS9, INVS, IPCEF1, IPO11, IPO5, IQCH, IQCJ-SCHIP1, IQCK, IQSEC3, IRAG1, IRAG2, IRAK2, ISCA1, ITFG1, ITGA11, ITGA8, ITGBL1, ITIH5, ITK, ITPK1, ITPR1, ITPRID2, ITSN1, IWS1, JADE2, JAK1, JAK2, JAKMIP1, JARID2, JPH1, JUP, KALRN, KANK1, KANK4, KANSL1, KANSL1L, KANTR, KATNBL1, KAZN, KCMF1, KCNAB1, KCNB2, KCNC1, KCNC2, KCND2, KCNH1, KCNH5, KCNH7, KCNH8, KCNIP4, KCNJ1, KCNJ12, KCNJ6, KCNK5, KCNK9, KCNMA1, KCNMB2, KCNQ1, KCNQ5, KCTD16, KCTD20, KCTD7, KCTD8, KDM2B, KDM3B, KDM4A, KDM4C, KDM6A, KGD4, KHDRBS2, KHDRBS3, KIAA0040, KIAA0319L, KIAA0513, KIAA0825, KIAA1217, KIAA1328, KIAA1549L, KIAA1671, KIAA1755, KIF11, KIF16B, KIF17, KIF1C, KIF21A, KIF26B, KIF27, KIFC3, KIRREL3, KIT, KLC4, KLF12, KLF9, KLHL1, KLHL13, KLHL14, KLHL18, KLHL2, KLHL22, KLHL3, KLHL38, KLHL4, KMO, KMT2A, KMT2C, KMT5A, KNOP1, KNTC1, KPNA3, KPNA6, KRT12, KSR2, KYNU, L3MBTL3, L3MBTL4, LAMA1, LAMA2, LAMA3, LAMA5, LAMC3, LAMP5, LARGE1, LCA5L, LCORL, LCP2, LDAH, LDB2, LDLRAD4, LEKR1, LEMD2, LEMD3, LGALS8, LGR5, LGR6, LHFPL3, LHFPL6, LHX6, LHX8, LIN28B, LINGO2, LIPA, LIPC, LIPH, LIPI, LMBRD1, LMLN, LMNTD1, LMO1, LONP2, LOXHD1, LOXL1, LPA, LPAR4, LPP, LRAT, LRBA, LRFN5, LRGUK, LRMDA, LRP11, LRP1B, LRRC1, LRRC3B, LRRC47, LRRC49, LRRC4C, LRRC7, LRRC72, LRRIQ1, LRRIQ3, LRRK1, LRRTM4, LRSAM1, LSAMP, LSG1, LSM14A, LSP1, LTBP1, LTBP2, LTBP4, LUZP2, LVRN, LYG1, LYPD6, LYRM9, LYST, LZTFL1, M1AP, MACROD1, MACROD2, MAGEB3, MAGEC3, MAGI1, MAGI2, MAJIN, MALRD1, MALT1, MAML3, MAP1B, MAP2K2, MAP3K13, MAP3K20, MAP3K4, MAP4, MAP4K1, MAP4K4, MAP7D2, MAPK10, MAPK6, MAPKAP1, MAPKAPK5, MAPRE3, MARK1, MARK2, MARK3, MAST2, MAST4, MATCAP2, MB21D2, MBD5, MBNL2, MBOAT2, MBP, MCF2L2, MCM8, MCTP1, MCTP2, MDFIC, MDGA1, MDGA2, MDH2, ME3, MEAF6, MEAK7, MECOM, MECR, MED12L, MED13L, MED16, MED27, MEF2A, MEF2D, MEGF11, MEI1, MEI4, MEIOB, MEIS2, MEP1A, MERTK, MET, METAP1D, METTL25, METTL6, MFN1, MFN2, MFSD6, MGAT4C, MGLL, MIA2, MIB1, MICAL2, MICAL3, MICOS10, MICU2, MID1, MIDEAS, MINDY2, MIPOL1, MITD1, MKLN1, MLF1, MLH1, MLIP, MLLT3, MMD2, MMEL1, MMP20, MMP26, MNAT1, MNMIP1, MOG, MOK, MON1A, MORC4, MORN1, MOSPD1, MOV10L1, MOXD1, MPND, MPPED2, MRC1, MROH1, MROH7, MRPS22, MRPS28, MRRF, MRTFA, MS4A1, MSH3, MSI2, MSR1, MTA1, MTA3, MTAP, MTHFD1L, MTHFD2L, MTHFSD, MTMR7, MTPAP, MTSS1, MTUS2, MUC16, MVP, MXRA5, MYBL1, MYCBP2, MYCBPAP, MYH13, MYH14, MYH15, MYH2, MYO16, MYO18B, MYO1A, MYO1B, MYO1D, MYO3A, MYO3B, MYO5B, MYO6, MYO7B, MYO9A, MYOCD, MYOM1, MYRIP, MYT1L, N4BP2, NAALADL2, NAF1, NAGPA, NALCN, NALF1, NARS2, NAV1, NAV2, NAV3, NAXD, NBAS, NBEA, NBPF10, NBPF15, NCAM2, NCKAP5, NCOA3, NCOA4, NCOA6, NDNF, NDST3, NDST4, NEDD9, NEGR1, NEK1, NEK10, NEK11, NEK6, NELL1, NEO1, NETO1, NEURL1B, NF1, NF2, NFASC, NFATC3, NFIA, NFYC, NGEF, NGFR, NHS, NID1, NID2, NIN, NKAIN2, NKAIN3, NLGN1, NLRP1, NLRP11, NLRP12, NLRP13, NLRP4, NLRP8, NLRP9, NMD3, NME5, NME7, NMNAT2, NOB1, NOL4, NOS1, NOS1AP, NOS2, NOX4, NPAS2, NPAS3, NPC1, NPLOC4, NPR3, NPSR1, NR1I2, NR2C1, NR3C1, NR5A2, NR6A1, NREP, NRG1, NRG3, NRG4, NRXN1, NRXN2, NRXN3, NSD2, NSMCE2, NSUN6, NTM, NTN4, NTRK2, NTRK3, NUB1, NUBPL, NUCB2, NUDCD1, NUDCD3, NUDT19, NUDT5, NUDT7, NUMB, NUMBL, NUP205, NUP98, NVL, NWD2, NXF1, NXF3, NXN, NXPH1, NXPH2, NYAP2, OBSCN, OCA2, OLA1, OLFML1, OPA3, OPCML, OPHN1, OPRD1, OPRM1, OPTN, OR2L13, OR4F17, OR4N2, OR5V1, OR9Q1, OSBP2, OSBPL8, OSTF1, OTOF, OTOG, OTUD3, OTUD7A, OXGR1, OXR1, OXSR1, P2RY8, P3H1, P4HA3, PAAF1, PACRG, PACS1, PACS2, PAH, PAK3, PAK5, PAK6, PALLD, PALM2AKAP2, PAM, PANX1, PAPLN, PAPPA, PAPPA2, PAPSS2, PARD3, PARD3B, PARD6G, PARG, PARVA, PASD1, PATJ, PAX2, PAX3, PAX5, PAX9, PAXIP1, PBX3, PCBD2, PCBP3, PCDH11X, PCDH11Y, PCDH15, PCDH9, PCDHA9, PCDHGA2, PCLO, PCM1, PCNX2, PCOLCE2, PCSK1, PCSK2, PCSK5, PCSK6, PCSK7, PCYT1B, PDE11A, PDE1A, PDE1C, PDE4B, PDE4D, PDE6C, PDE7B, PDE8A, PDGFD, PDK3, PDLIM2, PDSS2, PDZD2, PDZRN4, PEAK1, PEBP4, PEG3, PELI2, PFKFB1, PGCKA1, PGM5, PHACTR1, PHACTR2, PHACTR3, PHACTR4, PHF21A, PHF21B, PHF8, PHKA1, PHKB, PHLPP1, PIBF1, PICALM, PICK1, PID1, PIGN, PIGU, PIK3C2G, PIK3C3, PIK3CA, PIK3CB, PIK3R2, PIK3R3, PIK3R5, PIK3R6, PIP4K2A, PIP5K1B, PIPOX, PISD, PITPNB, PITPNC1, PITPNM3, PITX3, PKD1L2, PKHD1, PKHD1L1, PKNOX1, PKNOX2, PKP4, PLBD1, PLCB1, PLCB4, PLCE1, PLCG2, PLCH1, PLCL1, PLCXD2, PLD5, PLEKHA4, PLEKHA6, PLEKHB2, PLEKHG5, PLEKHH2, PLEKHS1, PLGRKT, PLOD2, PLPP4, PLSCR2, PLSCR4, PLTP, PLXDC2, PLXNC1, PMEPA1, PNPLA1, POC1A, POF1B, POLA1, POLA2, POLE, POTEB, POTEB2, POTEE, POTEM, POU6F1, POU6F2, PPEF1, PPFIA2, PPFIA3, PPFIBP1, PPFIBP2, PPM1E, PPM1H, PPP1CB, PPP1R12C, PPP1R13B, PPP1R2, PPP1R21, PPP1R42, PPP1R9A, PPP2R1A, PPP2R2B, PPP2R2C, PPP2R5C, PPP3CA, PPP3CB, PPP3R1, PPP6R2, PPT1, PRB1, PRCP, PRDM14, PRDM16, PRDM5, PRDM8, PRELID2, PREP, PREX2, PRIMPOL, PRKACB, PRKAG2, PRKCA, PRKCB, PRKCE, PRKCG, PRKCI, PRKCQ, PRKCZ, PRKD1, PRKG1, PRKG2, PRKN, PRKRIP1, PRKX, PRMT3, PRMT7, PROM1, PROM2, PRPF18, PRR16, PRRX2, PRUNE1, PRUNE2, PRY2, PSD2, PSG1, PSG11, PSG4, PSG6, PSMA1, PSMA6, PSMA8, PSMD1, PTBP3, PTCD1, PTDSS2, PTGFR, PTH2R, PTK2, PTK2B, PTPDC1, PTPN5, PTPRC, PTPRD, PTPRG, PTPRJ, PTPRK, PTPRM, PTPRN2, PTPRQ, PTPRR, PTPRS, PTPRT, PTPRZ1, PUM1, PUS7, PXDN, PXDNL, PXK, PYHIN1, QTGAL, QTMAN, R3HDM2, R3HDM4, RAB18, RAB27A, RAB2A, RAB31, RAB3C, RAB3GAP2, RAB3IP, RAB4A, RAB6A, RAB7A, RABGAP1L, RAD21L1, RAD50, RAD51B, RADX, RAE1, RAI14, RALA, RALGPS1, RALYL, RANBP17, RANBP2, RAP1A, RAP1GAP, RAP1GDS1, RAPGEF1, RAPGEF4, RAPGEF6, RARB, RASAL2, RASGRF2, RASGRP1, RASGRP3, RBAK, RBBP8, RBFOX1, RBFOX2, RBFOX3, RBL1, RBM20, RBMS3, RBP3, RCAN2, RCOR1, RDM1, RDX, REDIC1, RELN, RERE, RESF1, REV3L, RFLNA, RFTN1, RFX2, RFX3, RGPD2, RGPD3, RGS22, RGS6, RGS7, RGS9, RGSL1, RHBDD1, RHBDL3, RHD, RHOBTB1, RHOJ, RHOT1, RHPN2, RIMBP2, RIMS1, RIMS2, RIMS3, RIN2, RIN3, RIT1, RLF, RMDN2, RND3, RNF128, RNF144A, RNF150, RNF152, RNF17, RNF180, RNF24, RNF4, RNFT2, RNGTT, ROBO1, ROBO2, ROCK2, ROPN1, ROR1, RORA, ROS1, RPAIN, RPAP1, RPF2, RPH3A, RPL34, RPRD1B, RPS6KA2, RPTOR, RRP7A, RSRC1, RSU1, RTEL1, RTN4, RTTN, RUNDC1, RUNDC3B, RUNX1, RXFP2, RYR2, SAE1, SAMD12, SAMD13, SAMD3, SAMD4A, SAMD5, SARAF, SARDH, SATB2, SBF2, SBNO1, SCAF11, SCAF8, SCAPER, SCARA5, SCD5, SCEL, SCG3, SCGB2B2, SCLT1, SCMH1, SCUBE1, SDCBP, SDCCAG8, SDHC, SDK1, SDK2, SEC14L6, SEC23IP, SEC24D, SEC31B, SEC63, SEL1L2, SELPLG, SEMA3A, SEMA3E, SEMA5A, SEMA6D, SENP7, SEPSECS, SERF1A, SERPINB1, SERPINB10, SESN1, SESTD1, SETBP1, SETD2, SEZ6L, SFSWAP, SGCD, SGCG, SGCZ, SGIP1, SGK1, SGO2, SGPP2, SGSM1, SH2B3, SH2D3C, SH3BGR, SH3BGRL, SH3BP2, SH3BP4, SH3GL2, SH3KBP1, SH3PXD2A, SH3RF1, SH3RF3, SH3TC2, SHANK1, SHANK2, SHB, SHD, SHISA6, SHISAL2A, SHISAL2B, SHLD1, SHOX, SHROOM3, SI, SIGLEC6, SIPA1L1, SIPA1L3, SKA2, SKAP1, SKAP2, SLC10A7, SLC16A7, SLC1A1, SLC1A2, SLC22A14, SLC22A25, SLC22A9, SLC23A2, SLC24A2, SLC24A3, SLC24A5, SLC25A12, SLC25A18, SLC25A20, SLC25A21, SLC26A5, SLC26A7, SLC27A2, SLC27A6, SLC2A13, SLC2A9, SLC30A4, SLC30A5, SLC30A8, SLC35F1, SLC35F2, SLC35F3, SLC35F6, SLC38A12, SLC39A10, SLC41A1, SLC44A3, SLC44A5, SLC47A2, SLC4A10, SLC5A1, SLC5A3, SLC5A8, SLC6A11, SLC6A2, SLC6A5, SLC8A1, SLC9A9, SLCO1B1, SLCO1B3, SLCO3A1, SLCO5A1, SLFN12L, SLIT2, SLITRK5, SLMAP, SMAD6, SMAD7, SMAP1, SMARCA2, SMARCAD1, SMARCC1, SMCO4, SMG1, SMIM23, SMIM8, SMOC2, SMYD3, SNAI3, SNAP91, SND1, SNRPN, SNTB2, SNTG1, SNTG2, SNUPN, SNX13, SNX29, SOBP, SOCS5, SORCS1, SORCS2, SORCS3, SORD, SORL1, SOS2, SOX5, SOX6, SP140L, SPAG1, SPAG16, SPARCL1, SPATA16, SPATA17, SPATA6, SPATS2L, SPDYE2, SPDYE3, SPEF2, SPHKAP, SPMIP4, SPMIP7, SPOCK1, SPOCK3, SPON2, SPOPL, SPTLC1, SPTLC3, SPTSSB, SREK1IP1, SRGAP1, SRGAP3, SRPK2, SRRM4, SS18, SSBP3, SSH1, SSH2, SSR2, SSU72, ST18, ST3GAL3, ST6GALNAC3, ST7, ST7L, STAG1, STAG2, STARD3NL, STAU1, STAU2, STIL, STIM1, STK3, STK32A, STK32B, STOX1, STOX2, STPG2, STX8, STXBP5L, STXBP6, SUCLA2, SUCLG2, SUCO, SUGCT, SULT1C2, SULT1C3, SULT2B1, SUMF1, SUPT20H, SUPT3H, SUSD1, SUSD3, SUSD6, SV2B, SVEP1, SVIL, SVOP, SVOPL, SYAP1, SYCP2, SYK, SYN3, SYNDIG1, SYNE1, SYNE2, SYNPO, SYNPR, SYT10, SYT14, SYT2, TAB3, TACC2, TACR3, TAF2, TAFA1, TAFA2, TANGO2, TANGO6, TANK, TAOK1, TAPT1, TASOR, TASP1, TBC1D12, TBC1D13, TBC1D15, TBC1D16, TBC1D22A, TBC1D30, TBC1D32, TBC1D3H, TBC1D5, TBC1D9, TBCD, TBCE, TBL1X, TBPL2, TBX18, TBXAS1, TCF12, TCF20, TCF4, TDRD5, TENM1, TENM2, TENM3, TENM4, TENT5D, TESC, TESK2, TET1, TEX11, TEX26, TFAP2D, TFEC, TG, TGFA, TGFBR3, TGS1, THADA, THEM6, THRB, THSD4, THSD7A, THSD7B, TIAM1, TIAM2, TIGIT, TINAG, TIPIN, TLK1, TLK2, TLL2, TLN2, TM4SF5, TM9SF4, TMC1, TMCC1, TMCO5A, TMEFF2, TMEM117, TMEM131L, TMEM132B, TMEM132D, TMEM132E, TMEM156, TMEM164, TMEM169, TMEM178B, TMEM184B, TMEM192, TMEM200A, TMEM232, TMEM26, TMEM260, TMEM38A, TMEM40, TMEM45A, TMEM51, TMEM9, TMOD1, TMOD3, TMPRSS11A, TMPRSS11F, TMPRSS9, TMTC2, TMTC3, TMX3, TNFAIP6, TNFRSF11A, TNFRSF9, TNIK, TNN, TNNI3K, TNPO3, TNS3, TOM1L2, TOR1AIP2, TOX3, TP53BP1, TP63, TPCN2, TPD52L1, TPRG1, TPRG1L, TPST1, TPTE2, TPX2, TRAK1, TRAK2, TRANK1, TRDN, TRERF1, TRHDE, TRIM29, TRIM33, TRIM39, TRIM49, TRIM5, TRIM66, TRIM9, TRIO, TRIOBP, TRIP4, TRMT11, TRPC1, TRPC5, TRPC6, TRPM1, TRPM3, TRPM6, TRPM8, TSHZ2, TSNARE1, TSPAN15, TSPAN18, TSPAN8, TSPEAR, TTC24, TTC28, TTC29, TTC3, TTC34, TTC39C, TTI1, TTLL1, TTLL11, TTLL4, TTN, TUBB2B, TUBB6, TUBD1, TUBGCP5, TUSC3, TXNDC8, TYRO3, TYW1, UBAC2, UBAP2, UBE2B, UBE2E2, UBE2F, UBE2G1, UBE2K, UBE2O, UBE2V2, UBE4B, UBR1, UBR3, UBR5, UBXN11, UBXN2B, UCHL1, UCK2, UGGT2, UGT1A6, UGT2B28, ULK4, UMODL1, UNC13C, UNC5C, UNC5D, UNC79, UNC93B1, UPB1, UPK3B, UPP2, UQCC1, USH2A, USHBP1, USP1, USP24, USP30, USP31, USP32, USP34, USP4, USP45, USP50, USP7, UST, UTRN, UTY, UVRAG, VAC14, VAT1L, VAV2, VAX2, VEGFC, VEPH1, VIL1, VPS13B, VPS13C, VPS13D, VPS35L, VPS41, VPS45, VPS8, VSIG10, VWA8, VWC2, VWF, WAC, WARS1, WDFY2, WDFY3, WDFY4, WDR18, WDR25, WDR35, WDR41, WDR43, WDR44, WDR45B, WDR62, WDR7, WDR70, WDR72, WDR89, WDR91, WEE1, WIPF3, WLS, WNK2, WNK3, WNT3A, WSCD1, WWOX, WWP2, XG, XIAP, XIRP2, XKR4, XKR6, XKR9, XPNPEP3, XRN1, XRN2, XYLB, YAP1, ZAN, ZBBX, ZBTB20, ZBTB25, ZBTB38, ZBTB41, ZBTB7C, ZC2HC1B, ZC3H7B, ZC3HAV1, ZCCHC2, ZCCHC7, ZCWPW2, ZDHHC11, ZDHHC14, ZDHHC16, ZEB1, ZEB2, ZFHX3, ZFHX4, ZFP64, ZFPM2, ZFYVE9, ZGRF1, ZHX2, ZHX3, ZIK1, ZIM2, ZMAT4, ZMYM2, ZMYND12, ZNF138, ZNF143, ZNF148, ZNF239, ZNF268, ZNF318, ZNF331, ZNF33B, ZNF341, ZNF343, ZNF350, ZNF365, ZNF385B, ZNF396, ZNF398, ZNF407, ZNF418, ZNF420, ZNF438, ZNF454, ZNF490, ZNF492, ZNF493, ZNF544, ZNF565, ZNF587, ZNF626, ZNF676, ZNF679, ZNF684, ZNF704, ZNF705G, ZNF711, ZNF716, ZNF736, ZNF766, ZNF77, ZNF783, ZNF804A, ZNF804B, ZNF829, ZNF831, ZNF90, ZNF91, ZRANB3, ZSWIM5, ZSWIM6, ZSWIM7
Column: 41467_2020_15271_MOESM2_ESM.xlsx-intronic-Gene
Caption: The rate of somatic substitution mutation in each cohort of MShef4 and MShef**1**  Supplementary Data 1

Genes (86): ADCYAP1R1, AIRIM, AKR1C1, AMZ1, ANKRD12, ANO10, ARMC8, ATF7IP2, BBS10, CACNA1D, CCND2, CCNI2, CEP126, CES3, CFAP44, CNOT7, COLQ, COMMD1, CYB561, CYP8B1, DDI1, DIDO1, DZIP1, EEA1, EHHADH, ENTPD1, EPHB3, FAM219A, FFAR2, FLRT3, FNDC3A, FOXO1, GPR63, GSE1, H3C8, HIPK3, HSPA5, IKZF4, IRF2BP2, ITPRIPL2, KCNJ6, KIF18B, LRRTM3, MBD4, MRTFB, NETO2, NPFFR2, NTRK2, NUGGC, PAPPA, PEG3, PHF20L1, PPP1R9A, PRKAA2, PROX1, PRRG2, PSG8, PTER, PTGR3, QRICH1, RASA1, RBBP9, RBFOX3, RIBC2, RNF144A, RORA, RUNX1, SCUBE3, SEMA3A, SLAMF1, SLCO1C1, SLCO4A1, STK32A, SUCNR1, TARM1, TBKBP1, TM4SF18, TMEM184A, TPK1, TTC23, ULBP1, ULK1, VAPB, WFS1, YIPF6, ZFP91
Column: 41467_2020_15271_MOESM2_ESM.xlsx-3_UTR-Gene
Caption: The rate of somatic substitution mutation in each cohort of MShef4 and MShef**1**  Supplementary Data 1

Genes (295): ACTL7B, ADAD2, ADAMTS7, ADGRE2, ADGRL3, ADH1B, ADRA1A, AEN, AGAP4, AGL, AGTR1, AKR1B10, AKR1B15, ALDH1A2, ANKIB1, ANKRD12, ANKRD35, ANXA1, ANXA10, API5, AQP5, ARHGAP28, ARHGAP33, ARID4B, ARRDC2, ASPA, ATP6V0E2, ATP6V1G3, AXDND1, BDNF, BLTP1, C11orf16, C1QTNF3, C1orf52, C3, C9orf72, CABP2, CACNB2, CALCB, CARD18, CBLC, CCDC27, CD2AP, CD300C, CD48, CD86, CDCA7, CEACAM4, CEND1, CEP89, CFDP1, CGB8, CHRDL2, CHRNA4, CIMIP1, CLC, CMPK2, CNDP2, CNGA3, COLEC10, COPS3, CRIPT, CTCF, CTPS2, CUL4B, CYP4F11, DBI, DCAF12L1, DCDC2B, DCLRE1A, DDX31, DDX60L, DEFB115, DEFB128, DGKQ, DIO3, DIS3L2, DMRT3, DNAAF4, DUSP18, DYRK3, DZANK1, ELAVL4, ELFN2, EPDR1, FAM162B, FAM169A, FAM222A, FASTKD3, FBLIM1, FBP1, FCGR3B, FGF23, FGL2, FKBP14, FLII, FSTL1, FUCA1, GABARAPL2, GABBR1, GATA4, GDF2, GFRA3, GIMAP2, GJC1, GLE1, GLRX, GLUL, GM2A, GOLGB1, GPR149, GPR19, GSG1L, GUCY1A1, H2AJ, HERC3, HEYL, HIGD2B, HIP1, HIVEP2, HNRNPU, HOXA7, IBA57, IFT27, ILDR2, IMMP2L, ITGA2B, KCND2, KCNF1, KCNG3, KDM4E, KIR2DL3, KLHL38, KLRC2, KLRG2, KNTC1, KPNB1, KRT32, KRT4, KRTAP20-3, KRTAP27-1, KRTAP4-11, LAMA2, LANCL1, LIX1, LMBRD2, LRP4, LSM7, LTB4R, LYZL4, MCU, MED12, MEIG1, MICOS10, MIF, MIGA1, MOB1B, MPZL1, MRPS33, MSRB2, MUC21, MYO1A, MYOC, NADK, NARF, NCAPD2, NDUFA8, NECTIN3, NEFM, NELL1, NFATC1, NLRP2, NLRP5, NMBR, NPY2R, NUDT16, NUP155, OASL, OR10AD1, OR10H3, OR14A16, OR1K1, OR1L8, OR4X1, OR5D16, OR5H2, OR6N2, OR7C2, PABPC1L2B, PAGE2B, PALB2, PASK, PCBP1, PCDHB5, PCED1A, PCMTD2, PDCD1, PDE8B, PDPK1, PGR, PIGC, PLAUR, PLPPR4, PLRG1, PNPLA1, POLR2M, PRAMEF4, PRKN, PRPF3, PRPS1L1, PSKH1, PTAFR, PTGS1, RABGAP1L, RASA3, RASA4B, RFX6, RIC8B, RIIAD1, RNASE3, RNF112, RNF149, RPUSD2, RRP15, RRP36, SANBR, SAT2, SBSN, SDR16C5, SETD4, SF3A1, SFXN2, SHISA7, SHKBP1, SIX2, SLC22A10, SLC24A3, SLC39A14, SLC8A1, SMYD1, SNX14, SPA17, SRGAP3, SSC5D, ST7, STEAP1, STMN1, SUSD4, TAAR2, TDRD1, TDRKH, TFPI2, THAP1, TMEM127, TMPRSS6, TOMM40L, TOPORS, TP53TG3D, TPGS2, TPRG1L, TRAPPC4, TRIM4, TRIM60, TRIML2, TRPM2, UBE2J1, UGT2B28, UGT8, UROS, USP28, UTS2R, VASP, VGLL3, VIPR1, VPREB1, WAC, WDR20, WDR64, WFIKKN1, WLS, WNT5A, ZEB1, ZFP3, ZIK1, ZMIZ1, ZNF208, ZNF3, ZNF34, ZNF343, ZNF492, ZNF503, ZNF669, ZNF675, ZPLD1, ZSCAN2
Column: 41467_2020_15271_MOESM2_ESM.xlsx-downstream-Gene
Caption: The rate of somatic substitution mutation in each cohort of MShef4 and MShef**1**  Supplementary Data 1

Genes (14): BFSP1, COL22A1, DAP, EDEM2, ESYT2, HIKESHI, ITGAX, KLHL1, PILRB, RHBG, SDSL, TBC1D9, TECRL, TTN
Column: 41467_2020_15271_MOESM2_ESM.xlsx-splice_region-Gene
Caption: The rate of somatic substitution mutation in each cohort of MShef4 and MShef**1**  Supplementary Data 1

Genes (550): AAAS, AACS, ABCC4, ABHD17C, ABLIM1, ABRAXAS1, ABTB3, ACACA, ACAD10, ACAD11, ACSBG2, ACTB, ACTR1A, ADAM21, ADAMTS13, ADAMTS19, ADCY2, ADGRD1, ADK, AFAP1, AFF3, AFG2A, AGAP1, AGBL4, AGPAT5, AGTPBP1, AHCYL2, AHDC1, AKAP6, AKT2, ALDH1A1, ALDH7A1, ALG12, AMDHD1, ANKHD1, ANKIB1, ANKRD17, ANXA1, ANXA11, AP1B1, AP2A2, APBB2, APP, ARB2A, ARHGEF33, ARID3A, ARK2N, ARPC1B, ASGR1, ASTN2, ATG14, ATN1, ATP11A, ATP9A, AUTS2, BAZ2A, BBS2, BCAS3, BCAS4, BDNF, BIN3, BMP6, BNIP3, BORCS7, BPTF, BRAF, BTBD9, BTRC, C10orf53, CABIN1, CACHD1, CACNG7, CACYBP, CADPS2, CASQ2, CATSPERE, CCDC110, CCDC126, CCDC170, CCDC198, CCSER1, CDC14A, CDH3, CEACAM8, CEMIP, CENPB, CEP290, CFAP263, CFAP299, CFTR, CIT, CMC1, CNOT10, CNTN4, CNTN5, CNTNAP2, CNTNAP3B, CNTNAP5, COCH, COMMD7, COX19, COX7B2, CPNE4, CPQ, CRYL1, CSMD1, CSMD3, CSNK1G1, CSTPP1, CT47B1, CTCF, CTSB, CWF19L1, DAB1, DAZAP1, DCHS2, DDX55, DDX6, DENND1A, DENND4A, DGKB, DGKH, DGKI, DHDH, DHX32, DIP2B, DIS3, DLG1, DLGAP1, DNAH12, DNAH5, DNAH9, DNAI3, DNAJC1, DNM1L, DYM, EBF2, EFCAB3, EHMT1, EIF4A2, EIF4G3, ELAVL2, ELF2, ELOVL5, ENAH, ENKUR, ENSA, ENTHD1, EPB41L2, EPB41L5, EPN3, EPS8L1, ERICH1, ERP29, EXOG, EXT1, EXTL2, EYS, EZH2, FAM107B, FAM156A, FAM171A1, FAM184A, FARS2, FGD5, FHIT, FHL2, FMNL2, FOXN2, FOXN3, FOXP1, FOXP2, FRAS1, FRMD5, FRMPD1, FTO, FUT8, FXR1, GABRG3, GALNT13, GALNT14, GC, GCN1, GGA3, GLI3, GLIS1, GNA15, GNG4, GOLGA6L2, GPC5, GPCPD1, GPR158, GPR179, GPR45, GPX5, GRAMD1C, GRB2, GRIA1, GRID2, GRIK2, GRIN2D, GUCA1C, GUCY1A2, GXYLT1, HAAO, HACL1, HIBADH, HIPK1, HMBOX1, ICA1, IFT54, IGF2R, ILF3, INCENP, INPP4B, INPP5K, INVS, IPCEF1, IQCF5, IRS1, ITGA5, ITGA6, ITGA9, ITGAD, ITGB6, ITGBL1, ITPRID1, ITSN1, JAK2, JMY, KATNIP, KCNH7, KCNJ1, KCNJ3, KCNJ6, KCNK13, KCNT2, KIAA1549L, KIAA1614, KIF26B, KIFAP3, KLHL1, KLHL23, KLHL32, KMT2C, KPNA1, LAMB4, LARGE1, LARS2, LCA5, LDB2, LGI1, LIMA1, LPL, LPP, LRRC49, LRRC4C, LRRIQ1, LRRN3, LRRTM4, LSAMP, LY75, LYRM1, MACROD2, MAN1A2, MAN1C1, MAP10, MAP3K20, MAP3K4, MARK1, MCTP1, MDGA2, MELK, MGAT4C, MIIP, MKRN2, MLH1, MLXIP, MLXIPL, MMP26, MRPL17, MRPS5, MSRA, MSRB3, MTF1, MTHFD2L, MYCT1, MYDGF, MYO5A, MYO5B, MYOM2, N4BP3, NCKAP1, NCKAP5, NCKIPSD, NDUFS4, NEB, NECTIN3, NETO1, NFX1, NIM1K, NLGN1, NLRP5, NOL4, NOL4L, NOTO, NQO1, NR1H4, NRG3, NRSN1, NSD1, NSMCE2, NTRK3, NTSR1, NUSAP1, NYAP2, OS9, OSBPL8, OSCAR, OTX2, OXNAD1, OXR1, PACC1, PARD3B, PARVA, PBX1, PCDH11X, PCDH15, PCDH17, PCP4L1, PCSK2, PDE3B, PDE4B, PDGFC, PDK1, PDS5A, PDZD2, PHACTR1, PHACTR2, PHF14, PHF2, PHF20, PHRF1, PIGZ, PIK3IP1, PIK3R6, PIP4K2C, PLAAT2, PLCE1, PLEKHA7, PLEKHM3, PLXND1, POFUT3, POLR3B, POU2F3, PPM1E, PPP2R5C, PPP2R5E, PPTC7, PRDM4, PRICKLE1, PRKCH, PRSS48, PTGFR, PTGR3, PTPN14, PTPRM, PTPRN2, PYY, QRICH1, QTMAN, RAB2A, RABEP2, RALYL, RANBP17, RAP1GAP, RASGEF1B, RASSF8, RBBP4, RBFOX1, RBPJ, RBPMS, RC3H1, RFX3, RGL1, RGPD2, RGS6, RILPL2, RIMBP2, RIMS2, RIN2, RNF217, ROBO1, ROBO2, RORB, RPP40, RPRD1A, RPS6KA6, RUFY1, RXFP1, RYR2, SACM1L, SAP30L, SASH1, SATB1, SCFD2, SCML2, SCN7A, SDAD1, SDK1, SEMA6A, SERINC5, SERPINB5, SESTD1, SETD2, SH2B2, SH3BGRL, SH3RF1, SHB, SHISA9, SHROOM3, SIGLEC8, SIRPB1, SKOR2, SLC19A3, SLC20A2, SLC24A3, SLC25A48, SLC44A5, SLC5A1, SLC5A11, SLC9A3, SLC9C1, SLX4IP, SMKR1, SMOX, SNAPC3, SOCS5, SOX5, SOX9, SPATA13, SPATS2, SPDL1, SPEN, SPHKAP, SPTBN2, SPTBN4, SRBD1, SRGAP1, SRSF12, SS18L1, STAT4, STK33, STPG2, STRN, SUFU, SULF1, SUN5, SYBU, SYF2, SYNE1, SYNE2, SYNGR1, TAF8, TBC1D12, TCF20, TCF7L1, TCF7L2, TEK, TENM2, TENT2, TET1, TFEB, TG, TGIF1, THADA, THSD4, THSD7B, THUMPD1, TIAM2, TICAM2, TMBIM6, TMEM267, TMEM51, TMEM62, TMEM63A, TMEM63C, TMEM67, TNFSF4, TNPO2, TNR, TNRC18, TNRC6A, TOPBP1, TPRG1, TPST1, TRAPPC9, TRIM67, TRIOBP, TRNT1, TRPM3, TSPAN33, TSPAN5, TTC1, TTC29, TTC34, TTLL8, TUBB4B, UBE2D2, UNC13C, URI1, USH2A, USP16, USP34, UXS1, VAV3, VAX2, VPS35, VSTM5, VTA1, WDFY3, WDFY4, WDR27, WDR33, WDR64, WNK2, WWC3, WWOX, XPR1, XRCC6, ZAN, ZBTB20, ZCCHC14, ZCCHC3, ZDHHC14, ZFHX3, ZFPM2, ZNF107, ZNF236, ZNF407, ZNF502, ZNF521, ZNF536, ZNF616, ZNF644, ZNF687, ZNF695, ZNF829, ZNF846, ZUP1
Column: 41467_2020_15271_MOESM4_ESM.xlsx-all_indels-Unnamed_13
Caption: total of 1171 de novo INDELs remained for analysis including single-base INDELs [572 insertions; 57**3**]  Supplementary Data 3

Genes (294): AAAS, AACS, ABHD17C, ABLIM1, ABTB3, ACACA, ACTB, ADAMTS19, ADCY2, AFAP1, AFF3, AFG2A, AGAP1, AGBL4, AGTPBP1, AHCYL2, AKT2, ALDH1A1, ALDH7A1, ALG12, ANKHD1, ANKIB1, ANXA11, AP2A2, ARHGEF33, ARID3A, ARK2N, ASTN2, AUTS2, BBS2, BCAS4, BMP6, BORCS7, BPTF, BRAF, BTBD9, CABIN1, CACHD1, CACYBP, CADPS2, CASQ2, CCDC110, CCDC126, CCDC170, CCDC198, CCSER1, CEACAM8, CENPB, CFAP263, CFAP299, CFTR, CIT, CNOT10, CNTN5, CNTNAP2, CNTNAP5, COMMD7, CPNE4, CPQ, CSMD3, CSNK1G1, CSTPP1, CTCF, DAB1, DAZAP1, DGKB, DGKI, DHDH, DHX32, DIP2B, DLG1, DLGAP1, DNAH9, DNAI3, DNM1L, DYM, EFCAB3, EHMT1, EIF4A2, ELOVL5, ENKUR, ENSA, ENTHD1, EPB41L2, EPN3, EPS8L1, ERICH1, ERP29, EXOG, FAM107B, FAM156A, FAM171A1, FAM184A, FMNL2, FOXP1, FRMD5, FRMPD1, FTO, FUT8, GALNT13, GC, GNA15, GNG4, GOLGA6L2, GPCPD1, GPR158, GPR179, GRAMD1C, GRIK2, GUCA1C, GUCY1A2, HAAO, HIPK1, IFT54, IGF2R, INPP4B, INVS, ITGA5, ITGA6, ITGA9, ITGAD, ITPRID1, JAK2, KCNJ1, KCNJ3, KCNJ6, KCNK13, KIAA1614, KIF26B, KIFAP3, KLHL23, KPNA1, LARS2, LCA5, LGI1, LIMA1, LPL, LRRC49, LRRIQ1, LRRN3, LSAMP, LY75, MACROD2, MAN1C1, MAP3K20, MARK1, MCTP1, MIIP, MKRN2, MLXIP, MMP26, MRPL17, MSRA, MTF1, MTHFD2L, MYO5B, MYOM2, N4BP3, NCKAP1, NCKAP5, NDUFS4, NETO1, NFX1, NIM1K, NLRP5, NRG3, NRSN1, NSD1, NSMCE2, NTRK3, NYAP2, OS9, OSBPL8, OSCAR, OTX2, OXR1, PARD3B, PCDH11X, PCDH15, PCDH17, PDE3B, PDE4B, PDK1, PDZD2, PHACTR1, PHACTR2, PHF14, PHRF1, PIGZ, PIK3R6, PLCE1, PLXND1, PPM1E, PPP2R5C, PRICKLE1, PRKCH, PTGFR, PTPN14, PTPRM, QTMAN, RAB2A, RALYL, RAP1GAP, RBFOX1, RBPJ, RC3H1, RIMBP2, RIMS2, ROBO1, ROBO2, RORB, RPP40, RPRD1A, RUFY1, RXFP1, RYR2, SACM1L, SAP30L, SASH1, SCML2, SDAD1, SDK1, SEMA6A, SERINC5, SHROOM3, SLC19A3, SLC20A2, SLC5A11, SLX4IP, SMOX, SOCS5, SOX9, SPATA13, SPDL1, SPEN, SPTBN2, SRBD1, SRSF12, SS18L1, STK33, SUFU, SULF1, SUN5, SYBU, SYF2, TAF8, TBC1D12, TCF7L1, TCF7L2, TET1, TG, TGIF1, THADA, THSD7B, TICAM2, TMEM51, TMEM62, TMEM63C, TNFSF4, TNRC18, TNRC6A, TOPBP1, TPST1, TRAPPC9, TRIM67, TRIOBP, TRNT1, TTC34, TTLL8, TUBB4B, UBE2D2, URI1, USH2A, USP16, VTA1, WDFY3, WDR27, WDR33, WNK2, WWC3, WWOX, XRCC6, ZAN, ZBTB20, ZCCHC14, ZCCHC3, ZFHX3, ZNF407, ZNF521, ZNF536, ZNF616, ZNF687, ZNF695, ZNF846
Column: 41467_2020_15271_MOESM4_ESM.xlsx-insertions-Gene
Caption: total of 1171 de novo INDELs remained for analysis including single-base INDELs [572 insertions; 57**3**]  Supplementary Data 3

Paper: PMC7089967 (part 2 of 6)
